Paper: PMC8364444
Gene lists read by software from the paper's tables and supplementary files (Rummagene). Names were converted to human gene symbols, whatever the organism studied; row order is not kept.

Column: ijmsv18p3261.nxml--Gene_Symbol
Caption: Table **1**  List of differentially expressed proteins (DEPs) with corresponding statisticsVPS36CFHR5CBARPME1MRTFBETS1LMAN2LSF3B4EHD4C1QBPTINAGMARS1SNRPB2TUBB1PPIL3PAHAARS2GTF3C4ARPC1ACYCSZC3HAV1SRPRBPSMC1BTDITGA5SRSF1RCC1PPP1CBOCIAD1MAP7RIPK3BTKCEP97CAVIN3MOCS2APEHC11orf68MFGE8TAB2ZRANB2MED12SETDB1LSP1TXNIPSCP2SYAP1FKBP15PXMP2NFRKBASPDHTMX2REEP2AMACRARRB1DYRK2UTP23AP3D1FAM117A
Genes (58): AARS2, AMACR, AP3D1, APEH, ARPC1A, ARRB1, ASPDH, BTD, BTK, C11orf68, C1QBP, CAVIN3, CBARP, CEP97, CFHR5, CYCS, DYRK2, EHD4, ETS1, FAM117A, FKBP15, GTF3C4, ITGA5, LMAN2L, LSP1, MAP7, MARS1, ME1, MED12, MFGE8, MOCS2, MRTFB, NFRKB, OCIAD1, PAH, PPIL3, PPP1CB, PSMC1, PXMP2, RCC1, REEP2, RIPK3, SCP2, SETDB1, SF3B4, SNRPB2, SRPRB, SRSF1, SYAP1, TAB2, TINAG, TMX2, TUBB1, TXNIP, UTP23, VPS36, ZC3HAV1, ZRANB2
